Paper: PMC4430676
Source: Rummagene, which extracts columns of genes from supplementary tables. Genes are given as human symbols even where the study used another organism, and not in the table's order.

Column: 914965.f1.pdf-4-HBS1L-MYB
Caption: Supplementary Figure 1: The quantile - quantile plots for five hematological traits in discovery stage.Supplementary Figure 2: Population diversity of rs2282786.Supplementary Table 1: Descriptive statistics of samples analyzed in this study.Supplementary Table 2: Descriptive statistics of samples analyzed in this study.Supplementary Table 3: Association results of 32 variants that were verified in the replication stage.Supplementary Table 4: Replication of previously reported loci associated with hematological traits in Korean populations
Genes (6): BAK1, THPO, CBL, LY6G5C, GP1BA, SNAP29

Column: 914965.f1.pdf-5-Unnamed_4
Genes (7): TMPRSS6, PRKCE, ABO, TFR2, TSHZ2, CCND2, BAK1
